Paper: PMC10653804
Gene lists read by software from the paper's tables and supplementary files (Rummagene). Names were converted to human gene symbols, whatever the organism studied; row order is not kept.

Column: mbio.01212-23-s0007.docx-3-Marker_name
Caption: at least double the individual’s baseline value in available follow-up data during this time (**Table S1 and S2**)  mbio.01212-23-s0007.docxTables S1-S5  Click here for additional data file
Genes (5): CD14, CD4, CD8A, IL2, TNF
